Gene lists read by software from the paper's tables and supplementary files (Rummagene). Names were converted to human gene symbols, whatever the organism studied; row order is not kept.

Genes (10): F12, F3, F8, F9, F10, F7, F5, F11, F2, ATP5PF
Column: scipharm-2011-79-673.nxml--Formulation_Code
Caption: and 600 nm and > 601 nm, respectively and the results are tabulated in **Table 2**  Observed responses for Box-Behnken design for CS-ALG PEC nanoparticlesF1F2F3F4F5F6F7F8F9F10F11F12F13F14F15

Paper: PMC3163361
